Paper: PMC8015718
Gene lists read by software from the paper's tables and supplementary files (Rummagene). Names were converted to human gene symbols, whatever the organism studied; row order is not kept.

Column: supp_gad.345454.120_Supplemental_Table_S4.xlsx-Genes_in_green-yellow_module-Greenyellow_module_genes_on_Chr8
Caption: Supplemental Material
Genes (114): NTAQ1 IMPA1 MCM4 ZNF7 SQLE RBIS VCPIP1 FAM91A1 TGS1 MAF1 ATAD2 PUF60 GFUS MTBP NUDCD1 YTHDF3 EBAG9 MTDH RAD21 KCNQ3 CYC1 OTUD6B INTS8 TMEM70 TATDN1 UTP23 SNX16 TRAPPC9 NSMAF ATP6V1H ANKRD46 TCEA1 SLC33A2 ATP6V1C1 PABPC1 MAK16 NDUFB9 BOP1 PTK2 WASHC5 PCMTD1 RPL30 VPS28 ZNF34 LRRC69 E2F5 ADCK5 TSPYL5 WWP1 MYC FBXL6 RNF139 LYPLA1 ZNF696 LRRCC1 MRPS28 RB1CC1 C8orf82 TMEM68 MRPL15 RDH10 ZFAND1 PLEKHF2 DPY19L4 ZNF623 TMEM67 SLC39A4 DCAF13 PEX2 EXOSC4 ARMC1 LRRC14 RPL7 ZNF250 RHPN1 RPL8 PTDSS1 ZNF251 EIF3E PDP1 TAF2 MTFR1 NSMCE2 ZNF706 TERF1 TOP1MT GGH CPNE3 ELOC RBM12B C8orf33 POP1 RAB2A CSPP1 UBE2V2 ENY2 ZNF16 TRAM1 PPP1R16A RPS20 TYW2 SHARPIN UQCRB CHRAC1 GINS4 AZIN1 EIF3H PYCR3 COPS5 COMMD5 SDCBP EEF1D DGAT1 VIRMA

Column: supp_gad.345454.120_Supplemental_Table_S4.xlsx-Green-yellow_mChr15syn_overlap-Gene_names
Caption: Supplemental Material
Genes (55): UTP23 MAF1 FBXL6 RAD21 EXOSC4 RHPN1 ENY2 PABPC1 MTDH RPL30 AZIN1 PPP1R16A CHRAC1 EIF3H EEF1D SQLE FAM91A1 NTAQ1 ATAD2 PYCR3 TRAPPC9 ANKRD46 ZNF623 ADCK5 GFUS BOP1 ZNF696 TATDN1 SHARPIN EIF3E MTBP TYW2 RNF139 EBAG9 NUDCD1 TAF2 VPS28 TSPYL5 ATP6V1C1 DGAT1 PUF60 C8orf82 NSMCE2 LRRC14 ZNF706 SLC39A4 NDUFB9 CYC1 MYC TOP1MT POP1 PTK2 DCAF13 KCNQ3 SLC33A2
